Paper: PMC3596709
Source: Rummagene, which extracts columns of genes from supplementary tables. Genes are given as human symbols even where the study used another organism, and not in the table's order.

Column: ijbsv09p0237.nxml--Gene_symbol
Caption: Table **1**  Sequences of primers used for the real-time PCR analysisCYP2E1CYP1A1CYP1A2GST-alpha1/2GST-muGST-piUGT1A1UGT1A6GAPDH
Genes (6): CYP1A2 CYP2E1 UGT1A6 CYP1A1 GAPDH UGT1A1
